Source: Rummagene, which extracts columns of genes from supplementary tables. Genes are given as human symbols even where the study used another organism, and not in the table's order.

Genes (180): A2M, ABCA1, ABCA2, ABCA7, ABCB1, ABCC9, ABCG1, ACAT2, ACE, ACTA2, ADAM10, ADAM12, AGPAT1, ANK3, APBB2, APOC1, APOC4, APOE, APP, ARID5B, ARL5B, ARMS2, ATXN1, BACE1, BACE2, BDNF, BIN1, CALHM1, CARD8, CCDC134, CD2AP, CD33, CD36, CDK5, CDKN2A, CELF2, CETP, CH25H, CHAT, CHRNA7, CHRNB2, CLU, CR1, CSK, CST3, CTSD, CXCL10, CYP19A1, DAPK1, DHCR24, DLST, DNM2, DNMBP, DYRK1A, EBF3, EIF2AK2, ENTPD7, EPC2, EPHA1, EPHA4, ESR1, EXOC3L2, FAS, FDPS, FYN, GAB2, GAPDHS, GOLM1, GRIN2B, GRN, GSTO1, GSTO2, GSTZ1, HACD1, HECTD2, HFE, HK1, HMGCR, HMGCS1, HMGCS2, HMOX1, HMOX2, HPCAL1, HTR2A, IDE, IGF1, IGF1R, IL10, IL1RN, IL6, IREB2, IRS1, KAT6B, KCNMA1, LDLR, LIPA, LIPC, LMNA, LPA, LRAT, LRP1, LRP8, LRRTM3, MAPT, MME, MPO, MS4A4A, MS4A4E, MS4A6A, MTHFD1L, MTR, MYH13, NCAM2, NCAPD2, NCSTN, NDUFA6, NDUFA8, NECTIN2, NEDD9, NEUROD1, NLRP3, NOS3, NQO1, NTRK2, NXPH1, OLIG2, OLR1, OTC, PCDH11X, PCED1B, PCK1, PGBD1, PICALM, PIK3R1, PIN1, PITRM1, PLAU, POLD1, POMT2, PON1, PON2, PPARA, PPARG, PPIL2, PPP1R3A, PPP3R1, PRKAB2, PRNP, PSEN1, PSEN2, PTGS2, REN, SCD, SEC24C, SGPL1, SMAD3, SOAT1, SORCS1, SORCS3, SORL1, SOS2, STH, TACR2, TAP2, TARDBP, TCF7L2, THRA, TLR4, TNK1, TNMD, TOMM40, TP63, TREM2, TRPC4AP, TTR, UBD, VCP, VPS26A, WWC1, ZNF292
Column: 41380_2018_91_MOESM8_ESM.xlsx-List_Neurodegenerative_Genes-Unnamed_1
Caption: and small indels (insertions, deletions and block substitutions up to a size of about **5**)  Supplementary Table 5

Genes (220): ABCA1, ABCA7, ABCC9, ADAMTS9, ADCY8, ADGRG2, ADGRL2, AEN, AJAP1, AMOT, ANK1, APCDD1L, APOC1, APOE, ARHGAP18, ATP10B, ATXN1, BIN1, BOC, BRMS1L, BTG1, C1orf174, C8orf48, C9orf72, CADPS, CCDC134, CCDC175, CCL22, CD2AP, CD33, CDC42EP3, CDH13, CELF2, CFAP20DC, CHORDC1, CLDN1, CLU, CLVS1, CMAS, CMYA5, CNTNAP2, COBL, COL22A1, CR1, CREB3L1, CSNK1A1, CUBN, CYLC2, CYP27C1, CYP7B1, CYRIA, DAB1, DBT, DCHS2, DCN, DGKH, DIAPH3, DIP2C, DISC1, DNAH11, DOK2, EDAR, EDNRB, ELAVL2, EML1, EPC2, EPHA1, ERBB4, EXOC1, F13A1, FAM241B, FARP1, FBLN2, FGG, FHIT, FOXL1, FRMD6, FYB2, GAB2, GALNT17, GFRA2, GLI2, GLRA2, GRIN2B, GRM4, GSG1L, GZMB, HIF1AN, HMGB1, HRK, IKZF1, IL17B, IRX2, IRX4, KCNB2, KCNK12, KCNT2, KCNV2, LINGO2, LRAT, LRRC39, MAGI1, ME2, MGMT, MGST3, MKI67, MLN, MPHOSPH6, MPP7, MRPL11, MS4A4A, MS4A4E, MS4A6A, MSC, MTHFD1L, MTX3, NCAM1, NCR2, NDP, NECTIN2, NEDD9, NHSL1, NME9, NMU, NPAS3, NPAS4, OSBPL10, OSTF1, P3H2, PAK2, PAX2, PCDH11X, PCED1B, PCSK5, PDHA1, PDS5B, PELI3, PHF21A, PICALM, PIEZO2, PITPNC1, PKD1L1, PLLP, PM20D2, POLN, POM121L12, POSTN, PPP1R2C, PRICKLE1, PRICKLE2, PRKCQ, PROX1, PRR23E, PTTG1, PUM3, RAD51AP2, RALYL, RBFOX1, RFC3, RIMBP2, RMDN2, RMP64, RNF6, RORA, RPAP3, RTN1, RYR2, SAMD5, SASH1, SCARA3, SEC11C, SEC23A, SELL, SELP, SFMBT2, SGCZ, SH3RF3, SHISA2, SLC28A1, SLC29A2, SLC2A9, SLC35A3, SLC35G4, SLC44A5, SLC4A1AP, SLC71A1, SMC2, SORCS1, SPMIP7, SPTLC1, SRSF12, ST3GAL1, STAC, STK11, STK24, STX2, STXBP6, TBX3, TENM4, TFCP2L1, TNRC6C, TOMM40, TPRA1, TRMT13, TRPA1, TTLL7, TUSC1, USPL1, UTS2B, VPS13B, VSNL1, WDR1, XPO6, YAP1, ZNF224, ZNF225, ZNF292, ZNF320, ZNF532, ZNF608
Column: 41380_2018_91_MOESM8_ESM.xlsx-List_Neurodegenerative_Genes-Unnamed_2
Caption: and small indels (insertions, deletions and block substitutions up to a size of about **5**)  Supplementary Table 5

Genes (1916): A1CF, A2M, A2ML1, ABAT, ABCA1, ABCA12, ABCA2, ABCA7, ABCB1, ABCC1, ABCC2, ABCC8, ABCD1, ABCG1, ABCG2, ABCG5, ABI1, ABL1, ABL2, ABLIM1, ABO, ACACB, ACAD8, ACADM, ACADSB, ACAN, ACAT1, ACAT2, ACBD5, ACD, ACE, ACHE, ACKR1, ACP5, ACSL5, ACSM3, ACTA1, ACTA2, ACTB, ACTN3, ADAM10, ADAM12, ADAM17, ADAM19, ADAM8, ADAM9, ADAP1, ADARB2, ADD3, ADGRA1, ADH1A, ADIPOQ, ADIPOR1, ADIPOR2, ADK, ADRA1A, ADRA1D, ADRA2A, ADRB1, ADRB2, ADRB3, ADSS1, AFAP1L2, AGER, AGPAT1, AGPS, AGRN, AGT, AGTR1, AGTR2, AHR, AHSG, AIF1, AIFM1, AIFM2, AKR1C1, AKR1C3, AKR1C4, AKR1E2, AKT1, AKT1S1, ALB, ALDH2, ALG10, ALG3, ALOX12, ALOX15, ALOX5, ALOX5AP, ALPL, AMBP, AMD1, AMPD1, AMY2A, ANGPT4, ANK3, ANKMY1, ANKRD2, ANKRD22, ANP32A, ANXA11, ANXA6, ANXA7, AOC3, AP3M1, APAF1, APBA1, APBA2, APBA3, APBB1, APBB1IP, APBB2, APBB3, APC, APCS, APEX1, APH1A, APH1B, APLP1, APLP2, APOA1, APOA2, APOA4, APOA5, APOB, APOC1, APOC2, APOC3, APOC4, APOD, APOE, APOF, APOL1, APOM, APOO, APP, AQP10, ARC, ARF1, ARFGAP2, ARHGAP1, ARHGAP4, ARHGEF7, ARID5B, ARL3, ARL5B, ARMC3, ARMS2, ARPP19, ARSA, ARSD, AS3MT, ASAH1, ASAH2, ASCC1, ASPM, ASTN2, ATAD1, ATCAY, ATE1, ATF4, ATF6, ATG4C, ATIC, ATP2B1, ATP2C1, ATP5F1C, ATP5MC2, ATP5MC3, ATP7B, ATP8A1, ATP8A2, ATP8B4, ATPAF2, ATRNL1, ATXN1, ATXN2, ATXN3, ATXN8, AVPI1, AZU1, B4GALT1, BACE1, BACE2, BACH1, BAG1, BAG3, BANK1, BAP1, BBS9, BCHE, BCL2, BCL2L1, BCL3, BCR, BDNF, BECN1, BEND7, BGLAP, BICC1, BIN1, BIN2, BIRC3, BLMH, BLNK, BLOC1S3, BMP1, BMP3, BMP4, BMP7, BMPR1A, BMS1, BPTF, BRD2, BRD8, BSG, BTAF1, BTBD16, BTLA, BTN3A2, BTRC, C1R, C1S, C4A, C4B, C4BPA, C5AR1, CA1, CA2, CA3, CA4, CA9, CABP1, CACNA1A, CACNA1C, CACNA1F, CACNB2, CADPS2, CALB1, CALB2, CALCA, CALCR, CALHM1, CALHM2, CALHM3, CALML3, CALR, CALY, CAMK1D, CAMK2A, CAMK2G, CAPN1, CAPN10, CAPN11, CAPN12, CAPN13, CAPN14, CAPN2, CAPN3, CAPN5, CAPN6, CAPN7, CAPN8, CAPN9, CAPNS2, CARD8, CASP1, CASP14, CASP2, CASP3, CASP7, CASR, CAST, CAT, CAV1, CAV3, CAVIN2, CBR1, CBS, CC2D2B, CCAR1, CCDC134, CCDC22, CCDC6, CCDC7, CCL2, CCL3, CCL4, CCL5, CCL7, CCL8, CCN2, CCNB1, CCNC, CCND3, CCNI, CCNY, CCPG1, CCR1, CCR2, CCR3, CCR5, CCS, CD14, CD163, CD200, CD28, CD2AP, CD300A, CD33, CD34, CD36, CD40, CD40LG, CD44, CD5L, CD80, CD82, CD9, CD99, CDC123, CDC20, CDH1, CDH11, CDH17, CDH2, CDH23, CDHR1, CDK4, CDK5, CDK5R1, CDKL1, CDKN1A, CDKN1B, CDKN2A, CDKN2B, CDT1, CEACAM5, CEBPA, CEBPD, CEBPZ, CELF2, CELSR2, CEP55, CETP, CFAP70, CFB, CFDP1, CFH, CFI, CFL1, CFP, CFTR, CH25H, CHAT, CHGA, CHGB, CHKA, CHMP2B, CHMP5, CHRDL1, CHRM1, CHRM2, CHRNA3, CHRNA4, CHRNA7, CHRNB2, CHST3, CHST4, CHUK, CIB1, CIITA, CISD1, CKB, CLDN16, CLIP1, CLK2, CLN3, CLN5, CLNK, CLOCK, CLPTM1L, CLRN3, CLSTN1, CLSTN2, CLU, CNBP, CNNM1, CNNM2, CNP, CNR2, CNTF, CNTFR, CNTN5, COG2, COL11A2, COL13A1, COL17A1, COL1A1, COL25A1, COL6A1, COL6A2, COMP, COMT, COMTD1, COX10, COX15, COX5A, CPA6, CPAP, CPE, CPEB3, CPLX2, CPN1, CPT1A, CPT1B, CPXM2, CR1, CR2, CRAT, CREB1, CREBBP, CREM, CRH, CRP, CRTAC1, CRYAB, CSF1, CSF2, CSK, CSMD1, CSMD2, CSN1S1, CSNK1D, CSNK2A2, CSPG4, CST3, CST8, CSTB, CSTF2T, CTBP2, CTLA4, CTNNA2, CTNNA3, CTNNB1, CTNND1, CTNND2, CTRL, CTSB, CTSD, CTSE, CTSG, CTSH, CTSK, CTSS, CTSZ, CUBN, CUEDC2, CUL2, CUX1, CWF19L1, CX3CL1, CXCL1, CXCL10, CXCL12, CXCL8, CXCR3, CYC1, CYCS, CYFIP1, CYP11B2, CYP17A1, CYP19A1, CYP1A1, CYP1A2, CYP24A1, CYP26A1, CYP26C1, CYP2C18, CYP2C19, CYP2C8, CYP2C9, CYP2D6, CYP2E1, CYP2J2, CYP3A4, CYP3A5, CYP46A1, CYP4F2, CYSLTR2, DAB2, DAOA, DAPK1, DBH, DBN1, DBP, DCHS2, DCLRE1A, DCN, DDIT3, DDIT4, DDR2, DDX21, DECR1, DEFA1, DEFB118, DES, DGAT1, DHCR24, DHFR, DHRS11, DHTKD1, DIABLO, DIO1, DIO2, DISC1, DKK1, DLD, DLG4, DLG5, DLL1, DLST, DMBT1, DNAJB1, DNAJB2, DNAJC1, DNAJC12, DNAJC9, DNM2, DNMBP, DNMT3A, DNMT3B, DNTT, DOCK1, DOCK3, DOK1, DOP1B, DPCD, DPP4, DPP7, DPYSL2, DR1, DRD1, DRD2, DRD3, DRD4, DRD5, DRP2, DSC3, DSG1, DST, DUSP1, DUSP5, DVL1, DXO, DYDC1, DYDC2, DYRK1A, E2F1, EBF3, ECD, ECE1, ECE2, ECM1, EDN1, EDNRA, EDNRB, EEF1AKMT2, EEF2, EEF2K, EFNA3, EGR2, EGR3, EHD1, EIF2AK2, EIF2AK3, EIF3A, EIF4E, ELAC2, ELANE, ELF3, ELN, EMILIN1, ENO1, ENO2, ENPP1, ENPP2, ENSA, ENTPD1, ENTPD7, EP300, EP400, EPB41, EPC1, EPC2, EPHA1, EPHA4, EPHB2, EPHX1, ERBB4, ERCC2, ERCC4, ERGIC1, ESR1, ESR2, ETFA, ETS2, EXO1, EXOC3L2, EXOC6, EXOSC10, F10, F12, F13A1, FAAH, FABP3, FADS6, FAM107B, FAM13C, FAM3A, FANCD2, FAS, FASLG, FASN, FBH1, FBXL15, FBXL2, FBXW7, FBXW8, FCER2, FDPS, FGA, FGB, FGF1, FGF13, FGF2, FGF23, FGFR1, FGFR2, FGFR3, FGG, FHL5, FLNA, FLOT1, FLVCR2, FMO3, FN1, FOLH1, FOS, FOSB, FOXO1, FOXO3, FOXP2, FPR1, FPR2, FPR3, FRAT1, FRK, FRMD4A, FRMD6, FRMPD2, FRS3, FSHR, FSIP1, FTCD, FTL, FTO, FURIN, FUS, FXN, FYB1, FYN, G6PD, GAB2, GAD2, GADD45A, GAL, GAL3ST1, GALNT2, GALP, GALR1, GALR2, GALR3, GAP43, GAPDH, GAPDHS, GATA1, GBA1, GBF1, GBP1, GCHFR, GCK, GCKR, GCLC, GCM1, GCOM1, GCSAM, GDA, GDF10, GDF15, GDF2, GDI2, GEMIN4, GFAP, GFRA1, GGT1, GH1, GHITM, GHR, GHRH, GHRHR, GHRL, GJA1, GLG1, GLP1R, GLRX, GLRX3, GLS, GLUD1, GLUL, GMCL1, GNAQ, GNB3, GNLY, GNRH1, GOLM1, GOSR1, GPAM, GPC3, GPI, GPR135, GPR158, GPR160, GPR3, GPX1, GPX4, GRAP2, GRB2, GRIA1, GRIA2, GRIK4, GRIN1, GRIN2A, GRIN2B, GRIN3A, GRIN3B, GRK2, GRK5, GRM2, GRM5, GRN, GRPR, GSK3A, GSK3B, GSN, GSR, GSS, GSTA1, GSTA2, GSTA3, GSTA4, GSTA5, GSTK1, GSTM1, GSTM3, GSTM4, GSTM5, GSTO1, GSTO2, GSTP1, GSTT1, GSTZ1, GTPBP1, GTPBP4, GYG2, GYPB, GYPC, HABP2, HACD1, HADH, HCRT, HDAC1, HEBP1, HECTD2, HECW2, HERC4, HERPUD1, HFE, HGF, HHEX, HIF1AN, HINT2, HIP1, HK1, HKDC1, HLA-A, HLA-B, HLA-DOA, HLA-DOB, HLA-DRA, HLA-E, HLA-G, HM13, HMBS, HMCN1, HMGA2, HMGCR, HMGCS1, HMGCS2, HMOX1, HMOX2, HNF1A, HNF1B, HNF4A, HNMT, HNRNPA1, HNRNPF, HNRNPH3, HOMER1, HOXB2, HOXD13, HPCAL1, HPGD, HPR, HPS1, HPS6, HPSE2, HRAS, HRH1, HRH2, HRK, HSD11B1, HSD17B1, HSF1, HSPA12A, HSPA12B, HSPA14, HSPA1A, HSPA1B, HSPA1L, HSPA2, HSPA4, HSPA5, HSPA6, HSPA8, HSPA9, HSPB1, HSPB2, HSPB8, HSPD1, HSPG2, HTR2A, HTR2C, HTR4, HTR6, HTR7, HTRA1, HTRA2, HTT, IAPP, IARS1, ICAM1, ICAM2, ICAM5, ICOSLG, IDE, IDI2, IDO1, IFI27, IFI44, IFIT1, IFIT2, IFIT3, IFIT5, IFNG, IFNGR1, IGBP1, IGF1, IGF1R, IGF2, IGF2R, IGFALS, IGFBP1, IGFBP2, IGFBP3, IGFBP4, IGFBP5, IGFBP6, IL10, IL11, IL12A, IL15, IL15RA, IL17A, IL18, IL18R1, IL18RAP, IL1A, IL1B, IL1R1, IL1R2, IL1RAP, IL1RN, IL2, IL2RA, IL2RB, IL3, IL33, IL33R, IL4, IL4R, IL6, IL6R, IL6ST, IMMP2L, INA, ING1, INPP5F, INS, INSIG1, INSR, INTS6, IREB2, IRF8, IRS1, IRS2, IRS4, ITGA2, ITGA2B, ITGA8, ITGAM, ITGAX, ITGB1, ITGB2, ITIH2, ITIH5, ITM2B, ITPR1, ITPRIP, ITSN1, IVD, JADE1, JAG1, JAKMIP3, JMJD1C, JUN, JUNB, KAT5, KAT6B, KAZALD1, KCNIP2, KCNIP3, KCNJ11, KCNK18, KCNMA1, KCNQ4, KDR, KEAP1, KIF11, KIF20B, KIF5B, KIF6, KIN, KLC1, KLF5, KLF6, KLK1, KLK4, KLK6, KNDC1, KRABD4, KRT1, KRT8, KRT82, L1CAM, LBR, LCAT, LCMT1, LCN1, LCT, LDB1, LDB3, LDLR, LEPR, LGI1, LHB, LHCGR, LHFPL6, LHPP, LILRA1, LILRA2, LILRB4, LINGO1, LIPA, LIPC, LIPF, LIPG, LMNA, LMO4, LOX, LOXL1, LOXL4, LPA, LPAR3, LPL, LRAT, LRIT1, LRP1, LRP1B, LRP2, LRP5, LRP6, LRP8, LRPAP1, LRRC20, LRRK2, LRRTM3, LTA, LTB4R, LTC4S, LTF, LTK, LUZP1, LZTS2, M6PR, MACROH2A2, MAGEA1, MAGEH1, MALL, MAOA, MAOB, MAP1B, MAP2, MAP2K1, MAP2K2, MAP2K4, MAP2K6, MAP3K8, MAPK1, MAPK10, MAPK11, MAPK14, MAPK3, MAPK8, MAPK9, MAPT, MARK1, MARK2, MARK3, MARK4, MASTL, MAT1A, MAZ, MBL2, MBP, MCAT, MCM10, MCPH1, MDK, MECP2, MED1, MEFV, MEOX2, MGMT, MGP, MICA, MICB, MICU1, MIF, MINDY1, MINPP1, MIXL1, MKI67, MLLT3, MLX, MLXIPL, MLYCD, MME, MMEL1, MMP1, MMP14, MMP16, MMP19, MMP2, MMP3, MMP9, MMRN1, MMS19, MOAP1, MOBP, MPO, MPP7, MRC1, MRE11, MRPL43, MRPS16, MS4A1, MS4A2, MS4A4A, MS4A4E, MS4A6A, MS4A6E, MSMB, MSR1, MSRA, MSRB2, MSRB3, MSS51, MT-ATP6, MT-ATP8, MT-CYB, MT-ND1, MT-ND2, MT-ND3, MT-ND4, MT-ND4L, MT-ND5, MT-ND6, MT2A, MT3, MTCH1, MTHFD1, MTHFD1L, MTHFR, MTPAP, MTR, MTRR, MTSS1, MX1, MXI1, MYC, MYH13, MYO10, MYO3A, MYOF, MYPN, NACA, NAE1, NAIP, NANS, NARS2, NAT1, NAT2, NCAM2, NCAPD2, NCF2, NCKAP1, NCKAP1L, NCOA4, NCSTN, NDRG1, NDRG2, NDST2, NDUFA10, NDUFA3, NDUFA6, NDUFA7, NDUFA8, NDUFA9, NDUFAB1, NDUFB10, NDUFB5, NDUFB6, NDUFB7, NDUFB8, NDUFB9, NDUFC2, NDUFS1, NDUFS2, NDUFS3, NDUFS4, NDUFS5, NDUFS6, NDUFS7, NDUFS8, NDUFV1, NDUFV2, NDUFV3, NEBL, NECTIN2, NEDD8, NEDD9, NEFH, NEFL, NEFM, NET1, NETO1, NEURL1, NEUROD1, NFATC4, NFE2L2, NFKB1, NFKB2, NFRKB, NGF, NGFR, NHLRC2, NINJ2, NIPA1, NIPA2, NKX2-3, NLRP1, NMUR1, NOC3L, NOCT, NODAL, NOLC1, NOP56, NOS1, NOS2, NOS3, NOTCH1, NOTCH2, NOTCH3, NOTCH4, NOX1, NPC1, NPC2, NPFFR1, NPPB, NPY, NPY2R, NQO1, NR1D1, NR1H2, NR1H3, NR1H4, NR2C2, NR3C1, NR3C2, NR4A2, NRAP, NRAS, NRF1, NRG1, NRP1, NRXN1, NSF, NT5C2, NTF3, NTM, NTRK1, NTRK2, NUCLEOLIN, NUDT1, NUDT13, NUDT6, NUP62, NXPH1, OAS1, ODAD2, ODC1, OGDH, OGDHL, OGG1, OGT, OLAH, OLFM1, OLIG2, OLR1, OPN1MW, OPN4, OPRK1, OPRL1, OPTN, ORM1, OSBPL7, OSBPL9, OSM, OTC, P2RX7, P2RY1, P2RY12, P2RY13, P2RY14, P3H3, P4HA1, PABPC4, PADI1, PADI2, PAG1, PALM2AKAP2, PAM, PANK1, PAPSS2, PARD3, PARD6A, PARK7, PARP1, PASK, PAWR, PAX2, PBLD, PCBD1, PCDH11X, PCDH11Y, PCDH15, PCED1B, PCGF5, PCK1, PCNT, PCP4, PCSK1, PCSK2, PCSK5, PCSK9, PCTP, PDAP1, PDC, PDCD1, PDCD4, PDCD6, PDE4A, PDE5A, PDE6C, PDE7A, PDE8B, PDGFRA, PDGFRB, PDIA2, PDLIM1, PDZD2, PDZD8, PEA15, PEBP1, PEMT, PF4, PFKFB3, PFKP, PGBD1, PGBD3, PGK1, PHACTR2, PHB1, PHB2, PHEX, PHF1, PHF12, PHYH, PHYHIPL, PI4K2A, PI4KB, PICALM, PICK1, PIK3AP1, PIK3CA, PIK3CG, PIK3R1, PIN1, PINK1, PIP, PIP4K2A, PIP4K2B, PITRM1, PITX2, PITX3, PKD2L1, PKN1, PKP4, PLA2G2A, PLA2G2D, PLA2G3, PLA2G4A, PLA2G6, PLA2G7, PLAT, PLAU, PLCD1, PLCE1, PLD1, PLG, PLP2, PLTP, PLXDC2, PNLIP, PNMT, PNN, POLG, POLL, POMT2, PON1, PON2, PON3, POSTN, POU2F1, POU3F3, PPA1, PPARA, PPARD, PPARG, PPBP, PPIF, PPIL2, PPME1, PPP1R10, PPP1R1A, PPP1R1B, PPP1R3A, PPP1R3C, PPP2CA, PPP2R2A, PPP2R2B, PPP2R5C, PPP3CA, PPP3R1, PPP5C, PPRC1, PPT1, PRDM2, PRDX1, PRDX2, PRDX3, PRDX4, PRDX5, PREP, PRF1, PRG2, PRKAA1, PRKAB1, PRKAB2, PRKACB, PRKAG3, PRKAR1A, PRKAR2B, PRKCA, PRKCG, PRKCQ, PRKG1, PRKN, PRND, PRNP, PRPF18, PRTN3, PSAP, PSD, PSEN1, PSEN2, PSENEN, PSMA5, PSMB8, PSMB9, PSME3, PSPH, PSPN, PSRC1, PTAFR, PTBP1, PTEN, PTGER1, PTGER2, PTGER3, PTGER4, PTGES, PTGFR, PTGIR, PTGIS, PTGS1, PTGS2, PTH, PTH1R, PTK2B, PTMS, PTN, PTPA, PTPN1, PTPN13, PTPN6, PTPRA, PTPRC, PTPRE, PVALB, PYGB, PYY, PZP, QDPR, QPCT, RABGEF1, RAC2, RACK1, RAD51, RAF1, RAI1, RAPGEF3, RAPGEF4, RARA, RARB, RARG, RASGRF1, RASSF4, RBM17, RBP4, RBPJ, RBSN, RCAN1, REEP3, REG1A, REG3A, RELN, REN, REST, RET, REV1, RFC1, RGN, RGR, RGS10, RGS4, RGSL1, RHOBTB1, RHOD, RIDA, RNASE1, RNASEL, RNF146, RNH1, ROCK1, ROS1, RP1, RPP30, RPP38, RPS3A, RPS6KB1, RPS6KB2, RRAD, RRP1, RRP12, RRP8, RSU1, RTKN2, RTN1, RTN3, RTN4, RUFY2, RUNX1, RUNX2, RXRA, RXRB, RXRG, RYR1, S100A1, S100A10, S100A12, S100A6, S100A9, S100B, SAA1, SAA2, SAMD8, SAMD9, SAR1A, SBDS, SCAP, SCARB1, SCD, SCG5, SCGB1A1, SCN4A, SCN8A, SCN9A, SDHAF3, SDS, SEC23IP, SEC24C, SEC31B, SEC61A2, SEL1L, SELE, SELENON, SELENOP, SELENOS, SELP, SEMA3A, SEMA4D, SEMA4G, SEPHS1, SFTPA1, SFTPA2, SFTPD, SFXN2, SFXN4, SGMS1, SGPL1, SH3GL2, SH3KBP1, SHANK3, SHB, SHC2, SHROOM2, SIGLEC1, SIGMAR1, SINHCAF, SIRT1, SIRT2, SIRT3, SIT1, SLC11A1, SLC11A2, SLC14A2, SLC16A9, SLC17A1, SLC17A7, SLC18A2, SLC18A3, SLC1A2, SLC1A3, SLC25A4, SLC27A2, SLC27A4, SLC29A3, SLC2A1, SLC2A14, SLC2A3, SLC2A4, SLC2A9, SLC30A1, SLC35F2, SLC5A7, SLC6A1, SLC6A12, SLC6A3, SLC6A4, SLC7A4, SLC7A7, SLC8A1, SLC9A7, SLF2, SLIT1, SLK, SMAD1, SMAD3, SMAD4, SMC3, SMNDC1, SMPD2, SMUG1, SNAI1, SNAP25, SNAP91, SNCA, SNCG, SNX5, SNX8, SOAT1, SOCS1, SOD1, SOD2, SOD3, SORBS1, SORCS1, SORCS3, SORL1, SORT1, SOS1, SOS2, SOX3, SP1, SP4, SPA17, SPAG6, SPARC, SPINT1, SPN, SPOCK2, SPP1, SPPL2B, SQSTM1, SRD5A2, SREBF1, SREBF2, SRF, SRI, SST, SSTR1, SSTR2, SSX1, ST6GAL1, ST8SIA4, STAM, STAR, STAT1, STH, STIM1, STK11, STMN1, STMN2, STN1, STX1A, STX2, STX5, STX6, STXBP1, STXBP3, SUFU, SULT1A1, SULT1A3, SULT1E1, SULT2B1, SUPV3L1, SVIL, SYN1, SYN2, SYNJ1, SYNPO2L, SYP, SYPL1, SYT1, TAC3, TACC2, TACC3, TACR2, TAF1, TAF8, TAF9, TAL1, TAP2, TAPBPL, TARDBP, TBCB, TBP, TBXA2R, TBXAS1, TCAP, TCERG1L, TCF7L2, TCN1, TCN2, TCP1, TCTN3, TDRD1, TECTB, TEP1, TET1, TFAM, TFAP2A, TFB1M, TFB2M, TFCP2, TFF1, TFF2, TFPI, TFRC, TGFB1, TGFB2, TGFBR2, TGM1, TGM2, THBD, THBS1, THEM5, THNSL1, THOP1, THRA, THRB, TIAL1, TIMP1, TIMP2, TKT, TLL2, TLR1, TLR2, TLR3, TLR4, TLX2, TM9SF3, TMBIM6, TMC6, TMED10, TMEM217, TMEM26, TNF, TNFAIP1, TNFAIP2, TNFAIP3, TNFSF11, TNFSF13, TNK1, TNKS2, TNMD, TNNI3, TNS1, TNXB, TOM1L2, TOMM40, TP53, TP53BP2, TP63, TP73, TPH1, TPP1, TPPP, TPT1, TRAF1, TRAF2, TRAF3, TRAF4, TRAF5, TRAF6, TRAK2, TRDMT1, TREM2, TRIB3, TRIM8, TRNP1, TRPC4AP, TRPM1, TRPM7, TRPV6, TRUB1, TSC1, TSC2, TSHR, TSPAN15, TSPAN31, TSPAN9, TTBK1, TTC1, TTPA, TTR, TUBA1B, TUBB3, TUBGCP5, TWIST1, TXN, TXN2, TXNL1, TXNRD1, TXNRD2, TXNRD3, TYMS, TYROBP, TYRP1, TYSND1, UBB, UBC, UBD, UBE2D1, UBE2I, UBE4A, UBE4B, UBQLN1, UCHL1, UCP2, UCP3, UGCG, UMOD, UNC5B, UPF1, UPF2, USF1, USF2, USP1, USP39, USP54, UTP11, VAMP2, VCAM1, VCL, VCP, VDAC1, VDAC2, VDR, VEGFA, VEGFB, VGF, VIM, VIP, VKORC1, VLDLR, VPS26A, VPS4B, VSNL1, VTI1A, VTI1B, VWA2, VWF, WAPL, WARS1, WAS, WDFY4, WDR41, WIF1, WNT8B, WRN, WT1, WWC1, XIAP, XPNPEP1, XPNPEP2, XPO1, XRCC1, XRN1, YME1L1, YWHAE, YWHAZ, ZBTB21, ZCCHC24, ZDHHC16, ZEB1, ZFAND4, ZFYVE27, ZMIZ1, ZMYM5, ZMYND11, ZNF224, ZNF239, ZNF248, ZNF25, ZNF292, ZNF33B, ZNF365, ZNF384, ZNF438, ZNF485, ZNF488, ZRSR2, ZWINT
Column: 41380_2018_91_MOESM8_ESM.xlsx-List_Neurodegenerative_Genes-Unnamed_3
Caption: and small indels (insertions, deletions and block substitutions up to a size of about **5**)  Supplementary Table 5

Genes (72): ACE2, ALCAM, APLP2, APP, CADM1, CD163, CD44, COL17A1, CSF1, CSF1R, CUL5, CX3CL1, DLK1, DLL1, DSG2, EPCAM, EPGN, EREG, F11R, FCAR, FCGR3A, FLT3LG, GHR, GP5, GP6, HAVCR2, HBEGF, ICAM1, ICOSLG, IGF2R, IL15RA, IL1R2, IL6R, JAG1, KDR, KITLG, KL, L1CAM, LAG3, LDLR, LRP1, LTA, LYPD3, MICA, MICB, MUC1, NCAM1, NOTCH1, NPTXR, NRG1, NTRK1, PRNP, PROCR, PTPRF, PTPRZ1, SDC1, SDC4, SELL, SEMA4D, SORCS1, SORCS3, SORL1, SORT1, TGFA, TMEFF2, TNF, TNFRSF1A, TNFRSF1B, TNFRSF8, TNFSF11, TREM2, VASN
Column: 41380_2018_91_MOESM10_ESM.xls-Tabelle1-Supplementary_Table_7_Correlation_of_ADAM17_target_genes_with_ADAM17_gene_expression
Caption: ADAM1**7**  Supplementary Table 7

Paper: PMC7042727 (part 2 of 2)
